Paper: PMC11415418
Gene lists read by software from the paper's tables and supplementary files (Rummagene). Names were converted to human gene symbols, whatever the organism studied; row order is not kept.

Column: 10142_2024_1457_MOESM5_ESM.xlsx-Cof_1_C1_vs_all-Genes
Genes (115): ENO2, GHSR, PRR11, CDCA3, KIF23, KIF20B, COL12A1, KPNA2, MYBL1, IFITM3, CCNB2, MX2, RARRES1, BST2, CDC20, NES, ENO3, PRC1, PLK1, CENPN, CSPG4, FBLN2, ADAMTS2, EDNRA, CDKN1A, LGALS3, UBE2C, ADGRG6, ASPM, SHCBP1, SPDL1, KITLG, GSTM3, TK1, HS6ST1, HMMR, AREG, ISG15, GJA1, HSPB3, IGF1, MYBL2, PTK2B, PBK, TGFBR3, ADAMTS5, PDZRN3, MGP, CCN3, BIRC5, ANLN, CLDN1, STMN2, FERMT1, DPP4, CENPF, TIMP3, NUF2, CTHRC1, NFKBIA, HPS5, SLPI, ANGPTL2, IL33R, KIF22, BHLHE40, ANKRD1, AURKB, PSAT1, RNF121, ARHGEF12, GNA14, TMEM229A, IGFBP2, TPX2, HMGB2, CMPK2, SGO1, CDC25C, MT-ATP6, STMN1, CENPE, KIF11, TPK1, SGO2, ARL4D, MFAP5, CDKN3, DKK2, CTSC, ECHDC1, CCNB1, UBE2T, TOP2A, SKA1, IGFBP5, DLGAP5, NCAPG, CEMIP, RPL22L1, CKS2, DIAPH3, PRELP, DISP1, GALK2, SFRP2, PCLAF, PSD3, SESN3, TNNT1, FABP3, ANGPTL4, C4orf46, AKR1C2, GPX1

Column: 10142_2024_1457_MOESM5_ESM.xlsx-Cof_1_C2_vs_all-Genes
Genes (85): SESN3, FDPS, ECHDC1, RACGAP1, SGO2, IDI1, PLK1, TSPO, IFIT1, CCL5, CEMIP, TFAP2A, KIF23, KIF11, FBLN2, HPS5, LGALS3BP, AURKB, TNFAIP3, SPDL1, HERC6, FBXO39, CCL2, SFRP2, NFKBIA, ISG15, OAS2, CXCL2, ANGPTL2, VPS13A, TGFBR3, MT-ATP6, RAMP1, MGP, HSPB3, CCNB1, UBE2C, MYBPH, IFITM3, CCNB2, COL12A1, CSPG4, TNNT1, STMN1, MX2, PBK, SLPI, CTSC, IL33R, PRC1, TK1, ACAT2, ENO3, CENPN, GLIPR1, CENPF, PCP4L1, TIMP3, CDCA3, TOP2A, CMPK2, BST2, EDNRA, IGF1, LMCD1, GSTM3, SMG1, RARRES1, ARL4D, HMMR, IGFBP5, HERC5, PRELP, PCLAF, HS6ST1, IGFBP2, PRR11, TPX2, SHCBP1, CLDN1, DLGAP5, ADAMTS5, AREG, SGO1, CCN3

Column: 10142_2024_1457_MOESM5_ESM.xlsx-Cof_1_C3_vs_all-Genes
Genes (223): ENO3, HSPB3, KIF23, TOP2A, TGFBR3, BBS7, LUM, ABCA1, FGF2, CTSC, TIMP3, HPS5, ALCAM, NUF2, PML, GJA1, MT-ND1, PTGIS, FABP5, MX1, STMN2, IFI44, AIRE, TRIM25, ARL4D, DCN, ACVR2A, SOD2, DPP4, OAS2, DKK2, DISP1, SLC16A3, FNDC3A, HERPUD2, NPY, HMMR, IFIT1, ISG15, RORA, ECT2, SLC7A5, HERC6, GRINA, CDCA3, MORC2, SQSTM1, MXRA8, CDH2, SPDL1, TPK1, PSAT1, PDZRN3, KIF20B, FOSB, ID1, MAD2L1, MATN4, ENO2, RBKS, SKA2, CMPK2, MYBPH, SKA1, NCAPG, SNX33, GBE1, IFIH1, ISLR, FBXO39, CENPN, SCD, FAM171A1, IGFBP5, PRC1, FTL, MYBL2, HSD11B1, PRSS23, XPC, CENPF, SC5D, SESN3, SPSB3, RNASE4, AREG, PRR11, DIAPH3, PLK1, ISM1, YPEL3, PDGFA, PTK2B, DUT, GHSR, RNF121, ATG7, BNIP3, SPC24, NIBAN2, SGO1, MGMT, CDC20, CDKN3, EPHX1, ANKRD37, ITGB5, ANLN, GNA14, SFRP1, MT-ND2, MXI1, CCNB2, PRRX1, CTHRC1, RASL11A, LYAR, TNFAIP3, RACGAP1, RFC3, CCDC80, MX2, ALDH2, MGST1, EGFR, C4orf46, EFEMP1, TK1, ASNS, CSPG4, CTSH, AKR1C2, ASPN, MGP, CLU, SEMA3C, NOTCH3, CKS2, MT-ND5, CEMIP, ADAMTS2, ANKRD1, BST2, IL33R, CDKN1A, ZFP36, ANPEP, HS6ST1, GPCPD1, TEX30, UBC, AURKB, TMEM229A, MPI, STMN1, UBE2C, TXNIP, HSD3B7, PBK, CCNB1, NES, CCL5, CTH, LGALS3, UBE2T, SLPI, ACKR3, BHLHE40, TRIM47, KIF22, IGF1, SPRY1, SLC40A1, GALK2, ALDH1A3, SMC4, RPA2, TRIP13, MGST2, BIRC5, INKA2, CYP51A1, KPNA2, TPPP3, SHCBP1, ADAMTS5, TPX2, PCLAF, CTSL, BCL9L, ECM2, FOS, SGO2, TGM2, EGR1, EDNRA, MT-ATP6, AHR, ADGRG6, KIF12, NABP1, SYNPO2, ASPM, FBXO32, CENPU, IFI44L, GAS6, DHRS3, ATAD2, KIF11, CENPE, MAP2, HMGB2, DLGAP5, ANGPTL4, CCN3, ECHDC1, MT-CO2, IGFBP2, PSD3, GEM, H2AZ1, DES

Column: 10142_2024_1457_MOESM5_ESM.xlsx-CRSP2_C1-Genes
Genes (205): RACGAP1, WDR26, CCDC88C, MORC2, TTK, PLCH2, GPC2, HMGB2, MCM10, TK1, KAZN, CCBE1, CENPF, CSPG4, F11R, CCSAP, KCNMA1, TEK, SRPX, MFAP5, RNLS, SEMA4D, IL33R, FAP, SPDL1, KIF22, HMGN2, FST, GALK2, DIAPH3, ACTC1, NCAPG2, SRXN1, SPMIP6, PSAT1, MYBL2, ECHDC1, CTSC, GJA1, SGO2, GKN2, HMMR, KIF18A, PHACTR1, NUF2, UHRF1, FBXO39, CCNF, ALDH4A1, NES, MX2, TNNT1, FAM20C, SMARCD2, LONRF1, KIF2C, MYLK2, ENO3, WNT5B, BHLHE40, CXCL8, NCAPG, SMIM32, H2AZ1, DNAAF6, NEK2, BUB1, LYAR, ADAMTS5, SERPINF1, CCN3, PLD5, EPSTI1, NDC80, TXNIP, NCAPD2, CTPS1, PIMREG, CCRL2, PLPPR4, UBE2C, SORBS1, CCNB1, EFEMP1, PCLAF, XRCC2, CEP128, TGFBR3, PDGFA, DKK2, CUX2, SST, DLGAP5, LSMEM1, NPLOC4, CLSPN, EZH2, CDCA8, BBS7, FERMT1, PPM1K, KIF4A, CEP135, STMN1, SHCBP1, CD79A, NAGPA, PLAU, KIF20B, AASS, MLANA, BIRC5, CACNA1D, DISC1, CEMIP, PEAR1, EPHB3, QRSL1, MPI, TPX2, PLK1, GRAMD1C, MND1, AKR1C2, CDCA3, SLC24A3, BARD1, TNFRSF21, DPY19L1, NPR3, SGO1, CKAP2, GTF3C2, GLIPR1, CTH, PPP1R14A, ELAVL4, RAB43, HAUS8, SKA1, TCF4, KIF11, TOP2A, RTKN2, XYLB, ASPN, LGALS3, IGFBP5, C4orf46, RFC5, SLC18B1, FAAP24, CCDC125, TRIB2, PRC1, HPS5, SFRP2, IGF1, RAD51AP1, CKS2, ACOT7, CENPE, ATAD5, OTOS, CCDC158, LMNB1, CDKN1A, NFKBIA, NCOA1, PRRX1, MGP, CBLN4, CDCA5, ATF5, RPL22L1, SEMA3C, KIF23, CHD5, MELK, APLP1, B3GALNT1, CACTIN, SLIT2, HS6ST1, ADGRG6, CENPN, SYNPO2L, CSTF1, DPP4, PBK, CDC20, WDR3, AREG, NCAPH, ATR, TGM2, ARG2, CDC25B, ANKRD1, ANLN, CIT, C18orf54, CLYBL, KIF15, CDKN3

Column: 10142_2024_1457_MOESM5_ESM.xlsx-HSP27_C1_vs_C2-Genes; 10142_2024_1457_MOESM5_ESM.xlsx-Hsp27_C2_Vs_C1-Genes
Genes (89): TXNRD1, LMCD1, CTSL, CTSC, SMG1, GALK2, IFIT1, EDNRA, FABP3, EPSTI1, CLDN1, NREP, NFKBIA, HERC6, TSPO, LGALS3BP, TNNT1, OAS2, BST2, ARL4D, RAMP1, MYBL1, NPY, CCN3, AREG, DKK2, PCP4L1, WNT5B, IL4R, IER3, ACTA1, GPRC5A, RPL22L1, HSPB3, LGALS3, ADAMTS5, ADAMTS2, TIMP3, PTK2B, ACAT2, BHLHE40, SESN3, PSMB9, PRELP, RARRES1, UBR4, CSPG4, MT-ATP6, PDZRN3, CCL2, STARD4, MGP, CLEC14A, MFAP5, PCDH17, ACTG2, ISG15, SFRP2, ADAMTS1, ANGPTL2, HERC5, IDI1, FBLN1, FBXO39, FERMT1, DHRS3, DPP4, IGF1, SOD3, DDR2, DISP1, IGFBP5, AKR1C2, PSME1, FBLN2, GSTM3, CDKN1A, KITLG, COL12A1, HPS5, ULK1, IFITM3, GLIPR1, MYBPH, LHFPL2, CMPK2, ANGPTL4, IGFBP2, MX2

Column: 10142_2024_1457_MOESM5_ESM.xlsx-IL8_raw_data-FeatureName
Genes (2351): XRN2, LGALS3, COX17, ADH5, CAMTA2, TRA2B, ILK, ANXA5, FAABTP, CZIB, SDF2, SYNPO2, UTP6, RAB11A, NCK1, SKA2, ARL6IP1, MSRB3, FHL3, TM2D1, USP1, TRAPPC5, EIF3J, CDC50A, PSMC4, RPL23, SRRM2, UBXN6, MAPK6, ACYP1, LGALS3BP, ARL3, CDH11, NEDD1, ARPC2, PTPN11, BCL7C, NUPR1, TMEM50B, ARPC1B, ANXA2, LAMB1, METTL21A, FKBP14, ZCCHC24, PCBP2, VKORC1, TATDN1, GLS, FLNB, IARS1, SRPK1, ATP1A1, NIFK, LUM, LARS1, PSMB4, DAG1, NFKBIA, FER, RPS12, LSM7, SRSF7, ANKRD1, RBM8A, ATF4, MRPL43, PHF11, CTTN, TAX1BP3, FDFT1, EMG1, RBMX, PAWR, ISLR, CDK6, SMC4, STARD3NL, KLF6, LUC7L3, SRSF3, C19orf53, AAK1, CNN2, CD63, SH3BGRL3, MCEE, HSP90AB1, SGK1, PSME1, TOB2, LY96, MRPS9, SAR1B, MRPL17, ACSL4, COXFA4, MRPS18A, GNB4, SLC10A3, GET1, ACLY, RPL17-C18orf32, SUMO1, PHF20L1, RASSF3, SPP1, ID3, ARHGAP21, ATP6AP2, PSMD8, CCM2, VDAC1, FBL, ATP1B1, IDI1, MTERF3, FLNA, PRR13, GNS, KRTCAP2, TMEM263, ETF1, MBD2, PPP1R21, HMG20B, RPS21, NDUFA1, ISG15, RPL19, ASH1L, OLFML3, SPCS1, IAH1, SLC16A3, ITFG1, DDRGK1, PSMC1, VIM, RTN4, SLC38A2, ENTPD3, NOL7, PDCD10, PCYT1A, RASSF1, DCXR, PAFAH1B1, HSPA5, FYTTD1, ATP13A3, SPAG8, HRAS, EMC2, CRLF1, ERGIC3, MORF4L1, LGALS1, ZMYND11, ELOC, ZC3H15, PLEC, CCDC9, GLT8D1, S100A10, CAPG, CDC42, CRLS1, CHID1, NUTF2, DPM1, PCNA, NID2, RNH1, DCUN1D5, DNAJC8, MFAP5, MKKS, OAS2, ACBD3, ACAT2, EML4, SNRPE, PSMB1, TLE5, FBXO22, IQGAP1, NME1, LSM3, GINM1, SDHB, FOS, PTPN13, ACTR10, MLF2, GLG1, EMP1, LMOD1, GTF2F2, DDX46, ACTN1, COPS6, RCN2, SERINC3, FHL2, MVB12A, ARL6IP5, LTAP1, PCOLCE, MYL12A, RPL24, CNBP, LEPROT, WASHC3, S100A6, TOMM20, PPP1CA, UBC, EIF4H, FAM111A, MPDZ, LMNA, CCDC88A, MMD, ATP5IF1, SMC3, CDC42EP3, ILF3, RPL36A-HNRNPH2, DAB2, NDUFS5, FAM3C, CDKN3, LTBP2, GTF2B, DCBLD2, TNFAIP6, AASDH, TMF1, SYPL1, RPS2, PYCR1, MED13L, TMEM11, HSPG2, ARPC5L, PRDX3, PNO1, SEC22B, FILIP1L, CXCL8, TSKU, FNBP4, USP16, SEC61B, APPL1, MED8, MAP3K8, IFI44L, PSMA7, PAPSS2, IFNGR2, CCDC59, NAP1L1, TMEM126B, VAMP5, VKORC1L1, SLIRP, ARMC10, EIF3H, CSRP2, MAP1LC3B, GGNBP2, NDUFB8, RIDA, RHOA, CCDC50, CDK4, ACOT9, ADAM19, FIBP, NCKAP1, CTSD, SEC23A, RAB31, PPP4R2, SLC40A1, LARP1, NEXN, RNMT, MEX3D, SMARCE1, DNTTIP2, ARL8B, TMEM208, ITM2B, WDR1, RPL36AL, TOP2B, HSD17B4, MYBPH, FLOT1, EEF1A1, LSM2, FAM204A, TARS1, MRPL38, PLSCR1, MED1, USP53, PPP2R1B, COPB1, ITM2C, PPP4R3A, CEBPB, KCTD20, HSPA8, DIABLO, ANXA7, RPL11, CDKN1A, COPG1, VTI1B, SKIC8, CFL1, NASP, SEC24D, EIF2AK4, YWHAZ, SMARCA4, BST2, HNRNPM, ARID4B, UTP11, PSMD1, PPP2R1A, MT-CO2, NDUFV2, BGN, OSTM1, RASA3, DTD1, BTG3, ITGB1, GDI2, MT-ATP6, TMCO1, CCAR1, MYL9, SNX3, PGLS, LMAN1, ANTKMT, IFIT1, CFL2, CPEB2, CYBA, SS18L2, SPG21, ATP5PF, KMT2E, CACYBP, STAG2, NOLC1, POLR2I, ATP5MC3, CAMK2D, SEPTIN11, MT-CO1, JPT1, TANC1, EZR, CNOT2, ABCE1, CMPK1, EIF2S2, GORASP2, ARHGAP29, CBLB, NEK7, PPP2R5E, MRPS12, PMEPA1, SERP1, SPPL2A, MFRP, SNRPA1, KPNA4, MDM2, ANXA4, NDUFB6, NDFIP2, PHLDB2, UBE2C, BCAT2, TMBIM6, DCTN2, KTN1, HSBP1, PRDX4, TTC3, CTSC, APIP, PTTG1IP, XBP1, GADD45GIP1, NTN4, SLC30A9, AK6, MAGOH, INTS13, PPP2CA, AP2B1, FBXO11, SRPRA, HNRNPLL, UBE2D2, PAK2, RPL6, CREB3, RABAC1, EIF4A1, NRG1, CORO1B, ATP6AP1, ANKRD39, CIRSR, CDC37, HAT1, CD44, SPC24, BPNT2, BAZ1A, RANBP2, PRELP, CMC1, RTF1, CDK16, PRRX2, CCNL2, KIF5B, GPX4, ARF1, TKT, P3H1, CDH2, RSU1, AMD1, DNMT1, REX1BD, POMP, POLR1D, BACH1, HSPA9, HNRNPH3, GYG1, PRP4K, COX7C, EEF1B2, TOP1, IER5, ATP2B1, PELO, S100A4, ERP44, RPL37A, SLC25A4, PPP1R18, SASH1, RPS11, CS, STUB1, CDC123, BZW1, MFF, ATP5MK, ATP5MC2, NIPSNAP3A, SLPI, MDH1, FXR1, PTBP1, TMEM45A, PLXDC2, UBE2Z, RASSF8, ZFP36L2, TMEM147, MAP7D1, PSMD7, SELENOW, IGF2BP2, GATD1, DDX21, MYO5A, RPL21, UBE2R2, AMOTL2, PCP4L1, CERCAM, UCHL1, NET1, SRSF1, IK, DSTN, BRD9, TPR, CETN3, ALG5, ATP2A2, RPL26, EIF4B, C1orf21, METTL9, MMADHC, PDS5A, CALCOCO2, LAMTOR2, TMEM160, SEC61G, MACROH2A1, SCAMP3, NAA15, YWHAH, TLN1, RPL37, RPL3, YIF1A, PPA1, THOC2, THOC7, NDUFB11, AP2S1, THBS1, OPTN, NFKBIZ, CSDE1, ATP2B4, SKIL, RALBP1, MRPS15, MT-CYB, TAF1D, MXRA8, IPO5, TGFB2, TGFB3, TUBA1B, ATP5F1D, DARS1, LEPROTL1, QSER1, CYCS, AHSA1, PPP4R3B, IFI30, MAGOHB, CYC1, HPRT1, PDLIM7, CALU, MRC2, H3-3A, LAMTOR3, CDV3, EIF1AX, PAIP2, ECHS1, GNB2, VPS25, CAST, MRPL33, COL4A2, NQO1, MDM4, ZCCHC17, PDE5A, FKBP3, CHD3, TSLIG3A, SCP2, PDCD5, DHX9, DNAJC10, SMIM14, MAP1LC3A, MTURN, PTPN12, MYCBP2, SNRNP70, SELENOS, DDOST, TOPORS, NDUFA11, LOXL1, TIMP3, NELFE, BAD, NMT1, SQLE, PLGRKT, RANBP1, HSDL2, KIF1B, EPAS1, REXO2, ZCRB1, UFSP2, RAB5C, HNRNPH1, WARS1, FH, FAM168B, PPIL3, PSMD13, TPT1, GSTM3, NOVA1, RAB1B, KIAA0930, MRPL37, CTSL, EFR3A, CCT7, LAMTOR1, RBMS1, ACTN4, SRSF6, RBX1, CCT5, MARCKS, PKDCC, ACBD6, RAMP1, CCNY, NID1, MAP4K3, SNRPD2, FARP1, ACTR2, HSPE1, PSMB3, UFD1, EIF3E, ERGIC2, PCLAF, NPR3, KLHDC2, PSMC3, COPA, ZEB2, DCTN3, SWI5, AFAP1, PGK1, PYGL, USP18, MRPL13, MIEN1, RAB18, PCBP1, MRPL40, MRPL51, AURKAIP1, LRRFIP1, PFDN1, AK4, CAPZA2, LIMCH1, GOLIM4, ACAP2, GMPS, TALDO1, RPL8, VPS4B, RNF19B, MRPL55, FKBP8, GNPDA2, PSMD6, SEC31A, FLII, LMO7, CALM3, APOA1, RAB6A, MIER1, MGST3, PARVA, CCDC93, ST13, MPC2, WASF2, GBE1, TPM4, VCP, PTX3, PSMD2, FERMT1, SLC25A17, ITGA8, CYP51A1, PDHB, GTF2H5, SELENOH, IL18, SPTBN1, ETS1, MRPL2, LGMN, FN1, ID1, UTRN, M6PR, G3BP1, ZNF277, SLC25A3, EBPL, SSR1, CCN3, FGF2, HADH, CORO1C, YBX3, PLCB1, GFUS, RSRC2, STX8, RCAN1, DTD2, BCL10, EIF3L, EEF1D, RAD23B, FERMT2, CLINT1, COL3A1, YBX1, CHRDL1, SNX4, SNRPB2, TXNL1, ZMIZ1, DCAF7, MVP, C15orf40, SELENOF, STAM2, UBE2NL, COX6A1, WIF1, FKBP4, DNAJB4, ROBO1, HIF1A, CEP170, ERH, EIF2A, DBI, RBPMS, USP8, BCAP29, DEAF1, RER1, TMEM214, SNX6, EVI5, CREB3L2, MAT2B, HECTD1, ETNK1, GADD45B, RPL22, RPL32, PPOX, YTHDC1, MEF2A, UBAP2, DYNLT1, SLC39A14, LMAN2, BCKDK, PSMD14, CCNG1, GGH, PML, MRPL20, KLHL24, CWC15, TIMM17A, MAP4K4, FYN, TXNIP, NUDT5, TMEM101, RARRES2, SRP14, HYCC1, SUCLG2, POLB, TTLL7, UBE2D3, EIF4A2, WAC, HNRNPA2B1, MRPS14, CDC42BPA, ARF6, MBNL1, PABPN1, COX7A2, GRSF1, MGP, MYO1C, PBDC1, NDUFB10, SHISA4, HSD17B10, PNISR, SBDS, TRIM25, NUFIP2, DST, DERL2, HACD1, CSNK1D, RRP15, SNW1, RPL26L1, TAF10, MAP4, STRN3, CCDC25, RTRAF, OSTC, RND3, TRAPPC4, APOOL, ANKFY1, VPS37A, RAI14, ZYX, ENG, ADRM1, MAN1A2, LAMP1, ASPDH, AARS1, CHCHD4, SEMA3C, ATP5PB, CFAP36, CD81, ARID1B, HM13, CLIC4, UNC50, TPP1, DESI2, PJA2, LPGAT1, MOSMO, HNRNPR, RRAS, NARS1, EXOC1, CITED2, CAPNS1, SLC25A5, KIF1C, ROCK1, COL5A1, DDAH2, ARHGAP42, ALCAM, SSR3, DLGAP4, PICALM, PTBP3, LLPH, CLDND1, PSMC2, TNPO1, PGAM1, SAT1, ALKAL1, OGA, TFG, ANXA1, LAMP2, S100A11, EIF1B, EPS8, TXNL4A, MRPL57, COPS5, YY1, FLAD1, BTF3L4, CHMP4B, TMEM248, MRPL42, NRAS, DDX5, PPIC, ARPC3, PNRC1, EEA1, CARHSP1, ATP5F1A, APC, FAM114A2, SPCS3, VEGFC, FBN1, RBSN, EIF4A3, SEC62, LYPLA1, RPL18A, TBC1D20, IDH3B, ITGAV, CTHRC1, P4HB, PCSK1N, TMEM106C, PAM16, CUL1, POLR2D, ERG28, LRPAP1, VBP1, RNF7, HBQ1, PSPH, SFPQ, PLOD3, RPS20, RBM25, RPA3, RPS17, EMILIN1, PHB1, RASAL2, ERO1A, PPIB, RALGPS2, ANKRD12, NDUFS4, CDC34, ASPN, YIPF2, CDC42EP5, JAK1, FRZB, MX1, HK1, DCN, POLR2G, PARP1, HMGB2, RPL18, IGFBP2, TIMM10, SMC1A, GTF2H3, DPCD, HDGF, TRIR, THRAP3, CTSV, OAZ1, ALDOA, USP7, EDEM1, FCGRT, ARMC1, CAVIN3, AFF4, SMIM19, ERP29, PSME2, DKC1, MT-ND2, IFITM3, ZNF622, USP47, PHF6, JDP2, FOXS1, TUBB6, ZNFX1, CCT6A, ALAS1, PFDN2, SNX14, CNOT4, MTHFD2, MT-CO3, TNS1, TGFBR2, TIMP1, CAMSAP2, ERLEC1, NFE2L2, CPNE1, LXN, TMOD3, CNIH1, ANKMY2, SCAMP1, TSPO, UCK2, TRAM1, S100A2, MVD, TMED4, SEC23IP, SRRM1, RFK, SNAP23, RAC1, MSMO1, EIF1, LRCH3, ERBB3, MAPK1IP1L, WWTR1, EI24, HDIP1, ATL3, PLP2, RACK1, CD164, ITGB1BP1, PON2, AREG, TMEM59L, FTL, NDUFA13, SEC63, ATP6V1E1, UCHL3, TJP1, ACTA2, NDUFS2, CXCL2, IPO4, HMGCS1, AHR, SERBP1, PLS3, TM9SF3, RSF1, IL11, TUBB, CHLSN, COL14A1, SOD2, CCPG1, DKK3, RPN1, GSTO1, COX4I1, ENDOV, GOLT1B, VCAM1, NPTN, ACTR3, CCDC90B, TMEM205, MAPK12, CYP20A1, ZFP36, DPM2, ZDHHC20, VPS29, ESM1, STARD4, PPP1CC, IRF3, COPB2, CHD1, PSMB2, CCN2, NDUFB4, PLA2G4A, PLEKHO1, TXNDC17, GNAI3, EIF3I, MAX, GLMP, APBB3, SLC12A2, FDPS, STT3B, HACD4, SMDT1, MDH2, CUTA, CENPF, LHFPL6, ATP6V0B, DIAPH2, ETFA, SMAP1, PAK1IP1, STK17A, REEP3, PSPC1, NDUFV1, WSB2, RABEP1, PNN, DKK2, CSNK1A1, USO1, RPL4, TMEM70, HBS1L, TOMM7, CHRAC1, TCF25, PUF60, TMX1, MINDY3, WSB1, BMPR2, UBE2Q1, BRD4, TERF2IP, DYNC1I2, RNPEP, ATP5PO, MT-ND3, TGFBI, DHRS7, JKAMP, ACP4, MFAP4, PRTFDC1, HEBP1, FSTL3, SPAG9, NDUFB2, VDAC3, PTP4A2, COX8A, LAMA4, VASP, ROCK2, EFEMP2, PRDX5, CASP3, WDR5, TMEM65, DYNC1LI2, SSR4, MRPL15, KIF2A, CAVIN1, NDUFB9, SLC4A7, ACKR3, RNASE4, EIF3D, SUCLG1, TMEM165, WDR82, ATF3, TMEM106B, TRIM28, RALA, LIMA1, EIF2AK2, PCMT1, SF3A3, GHITM, UQCRQ, PDHA1, RYK, VAPA, GLUD1, PDIA4, KIFAP3, SSBP1, CHMP2A, METAP2, FUS, FUNDC1, FBLIM1, TAF9, CALHM5, CUEDC2, SNF8, TIMM8B, CCL2, RPL39, TMEM14A, TMED7, FABP3, HSD11B1L, ZFP36L1, GTF2E2, NAXE, CALR, TMEM60, RASA1, MED31, RAP1B, POLDIP2, BOK, SMIM7, TM4SF1, CCNL1, PLD3, ARHGAP1, MED6, KCMF1, GALNT1, DYNLL2, RPSA, CISD3, ESD, SUCLA2, PHLDB1, PCDH17, RPL10, TSPAN31, RPS16, DUT, FBXL5, AP2M1, TMEM47, COL12A1, COL6A1, HDGFL3, ATP5F1C, EIF4E, ANAPC15, VCAN, MMP14, BHLHE40, COL8A1, HEY2, PUM2, HINT1, CHPT1, PEF1, SLC25A1, UGDH, LAP3, CSRP1, ACER3, MRPS24, CIAO2B, RFC2, PEA15, LASP1, ANTXR2, SEPTIN2, GAS6, PRMT1, ITGA5, C9orf78, PRDX2, SNX18, ATP6V1D, CCND1, HNRNPDL, LSM6, MCRIP1, ADM, DEGS1, HSPA13, UBE3A, NME2, IVNS1ABP, RNF13, GNAI2, RARS1, EIF4G2, RPL22L1, CCDC34, NAMPT, PPP2R3C, PITPNA, PEDS1, PRPF40A, SMURF2, ACAT1, TUSC3, H2AJ, SMAD5, CKS2, EGR1, NFU1, PDIA3, OLA1, ETV1, MT-ND4, TMEM123, BPTF, APH1A, SERINC1, RAB10, RPS23, TRAPPC3, EMP3, DDX6, MOCS2, GCC2, COX7A2L, FDX1, DRAP1, MAT2A, NOX4, RHOB, DENND2C, RHEB, NAA20, GGCX, CCT8, R3HDM1, BRI3, RAB11B, PCBD1, STOML2, GARIN5A, CFDP1, PRKCSH, SRGAP1, KPNA1, NDUFA9, POLR2E, ANO6, TOR1AIP2, ANKRD17, MFGE8, ATF6, CUL3, MT-ND5, CAPZB, COPS4, NIBAN1, SEPTIN10, SYAP1, FRMD6, P3H4, REEP5, CEBPZ, UBE2K, PSMA5, OSTF1, PSMA4, CDC5L, SIAH1, USP14, UBALD2, PRRX1, NQO2, POLR2F, TRIP12, PSMG4, SON, CERS2, ARL1, NPC2, TUBB2B, AGTR1, LAPTM4A, KMT5A, MOB1A, ZFAND5, PFKL, BCAS4, ST6GALNAC4, CALM1, RPL7L1, PDE1A, LSAMP, COL1A1, PSMC5, ALYREF, MGAT4A, UGP2, ZNHIT6, CLU, PRDX1, RALY, IL6ST, ASRGL1, KARS1, HERPUD2, BNIP2, HNRNPA1, YWHAQ, LSM4, PLAC9, PDGFA, RTKN2, ARID5B, SURF4, RPS5, IRF7, SEL1L, C1orf198, TMEM129, HPS5, LOXL2, NOTCH2, MT1A, TOP2A, TMA7, GADD45G, ILKAP, PSMA3, RPS13, TXNDC15, TMED5, SDHD, NOL4L, HIGD2A, SKP1, HSD17B7, PAPSS1, FKBP10, NSA2, LIN7C, HES1, AGPS, TCEA1, FAM162A, NPEPPS, PPHLN1, COX5B, SPON2, AOPEP, C11orf58, SMS, UQCC5, RNF146, IDH2, RAB7A, NDUFS3, GOLGA7, PTRH2, TAX1BP1, ZNHIT1, PROCR, RPS27A, NR2F1, FKBP2, ASNS, LRRC59, TPM1, MMP2, ARPC4, HDAC2, NTAN1, SMAP2, SLC71A2, TXNDC5, MRPS33, DOCK7, SIX3, ARFIP1, RPL29, SRPK2, TMED3, MYL6, PSMD12, LRP10, QARS1, U2SURP, LIMS2, HSPA4, DNAJA2, SHMT2, GRN, SNRPD1, PHAX, PCNP, BUD31, KLF7, CEP83, DES, TIAL1, TSR3, ADISSP, SNX9, RB1CC1, MAP1A, COL15A1, HMGN3, EEF1G, DDX17, ATP6V1C1, PLSCR3, FAM114A1, EIF5B, UBE2B, ATRX, ST8SIA1, IDH1, KIN, COL1A2, GNG10, CRTAP, SNRNP25, TCP1, PAPOLA, MYLK, UROD, RPS4X, COL5A2, ZFR, MRPS10, TNFAIP3, PSMC6, MICU2, LENG8, UFL1, SUGT1, TFPI2, JMJD1C, MGMT, GPI, SERPINH1, YPEL3, TRIM8, DDIT4, ITGA1, ECM2, HBP1, DCTN6, MICOS13, ARHGDIA, NOP56, RAP1A, PALM2AKAP2, PKIG, UBXN1, GARS1, PLOD2, YIPF3, ESYT2, CST3, RNF11, RPLP2, YAP1, P4HA1, SARS1, CBX3, NEDD9, AEBP1, CNIH4, COX5A, TENT5A, SARAF, PHC2, TSPAN6, AIMP1, ANAPC13, PHGDH, CANX, ATXN10, PPP1R12A, MYH11, ABCA1, MAP2K2, CLIP1, SRP9, TMED10, TNIP1, ATP5ME, GRB2, COX4I2, UBE2A, MRPL22, MGST1, TMEM41B, MSN, IPO7, MED4, MAP2, PPIG, CDC37L1, ANLN, PDLIM1, KPNB1, SETD2, NEDD8, NUAK1, EMCN, PRPS1, UQCC3, UBE2L6, SNRPC, MAPKAPK2, CCDC80, FUNDC2, MACF1, STK38L, SMC2, CCND3, PHTF2, FMOD, ATP5MC1, TPI1, RPL5, VDAC2, KRT10, AP1S2, RWDD1, SEPHS1, SEC11A, KGD4, LAMC1, H2AZ1, TMEM9B, PTGS2, APRT, BTF3, PTGIS, TBC1D15, PRRC2A, MAPK1, SMNDC1, TM9SF2, RRBP1, TNC, FUBP1, UBQLN1, MEMO1, C1orf122, HERPUD1, ENAH, TAGLN, SAE1, DLD, AKAP9, STRAP, VGLL3, PDLIM5, PLOD1, FAF2, HUS1, SSB, SLC7A2, XPO1, RNF181, NDUFA2, SERF2, ZNF511, PXDN, ATP6V1G1, ID2, SZRD1, RBMS2, PSMB8, ARNT, FSTL1, G3BP2, VPS35, PBRM1, STX11, NDUFB7, SPARC, PXK, CSTB, FAM32A, SERPINE2, YKT6, NPY, CREB3L1, ZBTB1, BLTP3B, STPG4, SLMAP, MAP2K3, TXNRD1, MAP4K5, NFKBIB, MRPL11, NONO, ZFAND6, CHIC2, VAT1, VASN, KIF23, POP7, ACOT13, EIF3A, MMP23B, CCT4, CCDC124, ZRANB2, ARCN1, SKIC3, NIN, DERL1, DNAJB6, ATXN2, AEBP2, MRTO4, YWHAB, KDELR3, RPS28, CD2AP, LAMTOR5, GPBP1, KLF10, FEZ2, MRPL52, DUSP1, PPP1R35, TPM3, MRPS18B, PIM1, FAM177A1, SDCBP, DDX3X, MX2, EEF2, BICC1, IL6, ACIN1, TUFM, RFNG, CCSER2, TRIM22, ANKRD50, TFDP1, RBM5, BNIP3L, RFESD, NUCKS1, NENF, CYB5B, SMARCA5, TBCA, BAG1, SH3GLB1, SRP19, COMMD2, GALK2, NDUFC2, AXL, ACTG1, PROS1, SAMD4A, CYB5A, ASPH, PKN2, COPZ2, UQCR10, SOD1, ATP6V1F, ZC3H13, P4HA2, HSPB6, N4BP1, NAP1L4, DNAJC5, KRCC1, SMTN, STAT1, SNU13, EIF3F, PPP4C, PRICKLE2, RBFOX2, SUPT4H1, PSMA1, GOLGB1, EDN1, RPS6, RLBP1, VMP1, DAZAP1, RBBP7, VSTM4, HYPK, NDUFAB1, JAG1, ASCC3, GNB1, RBM14, EMC4, ILF2, MYOF, STMN2, TSC22D2, BUD23, RWDD4, GSN, SRP72, RBM42, TNFSF12, SRXN1, DNAJA1, LSM14A, CCNB1IP1, VLDLR, GSK3B, ORMDL2, EPB41L2, TMEM50A, MRPS7, CD151, SERPINB6, MAGED1, RPS8, GALNT2, FBXO30, ATP5MG, RAB5A, RPL30, ISCU, BRWD1, PHLDA2, MIMS2, DBN1, LRRC28, SSR2, UBL5, SLC33A2, CNN3, VPS26A, CD47, MRPL18, FADS3, EXT1, CGGBP1, TGIF1, HADHB, TMSB4X, DYNLT3, CREG1, SDHC, NOP10, PRPF6, EIF3M, NIPBL, BIRC2, RCAN2, SYNCRIP, ZFPL1, CASP6, SRSF10, SP110, ADAM9, PEG10, RPL34, PARK7, RPS18, CCT3, BNIP3, UQCRC2, NPM3, UFC1, MYDGF, COX7B, PDIA6, CLTC, USP9X, DHX15, PSAP, SNX2, ELK3, NANS, TLE1, SSPN, C12orf57, HIGD1A, PPP3CA, SFRP2, CAPZA1, RPS3A, AUP1, ERBIN, HNRNPU, PSMD4, RBMS3, GLIPR2, PSMA6, PLEKHA3, NUCLEOLIN, MRPL27, DDX24, NDUFB3, THYN1, PPP1CB, GLIPR1, CNEP1R1, OTUB1, PI4K2B, EIF3G, SVEP1, PDAP1, ACADM, C1QTNF1, CLTB, C6orf62, CYP1B1, TLK1, DPY30, SSRP1, SFT2D1, LDB1, PITPNB, CRYAB, SAR1A, ARHGEF2, HAND2, CSNK2A2, TEAD1, BUB3, PRRC2C, ARPC5, UAP1, BOD1L1, GSPT1, TCEA3, TCEA2, CAPN2, C1QBP, COQ10B, PFDN6, QKI, MTDH, BCLAF1, C18orf21, CHSY1, ARGLU1, TRMT112, PRXL2A, MRPL24, CNN1, SAP18, DNASE1L1, SLC39A7, PFN2, GTF2I, FAM3A, PHF5A, SH3BGR, PFDN4, HILPDA, ZC3HAV1, SGCE, PPP3CB, UBE2S, RPS9, ACTG2, CHCHD1, CTSH, CUX1, CTSF, UBE2W, RAB1A, WAPL, MRPS21, KCTD10, NDUFA8, VEZF1, WDR45, KPNA3, PGP, KANK2, HACD2, NECTIN3, LRRFIP2, AP3S1, COPS3, LATS2, NAGK, BZW2, SUMO2, IFT20, SEC11C, MFSD1, FKBP7, MCUB, WDR83OS, PARP8, MPZL1, BCCIP, OSBPL8, TXNDC9, RPL27A, SHISA5, RHOD, NPM1, EIF4EBP1, ARF4, MCCC1, MPHOSPH8, AP1M1, UBB, HOOK3, CDK2AP1, EIF3B, INHBA, PABPC4, DDAH1, XTBD1, MRPS25, TPK1, TAB2, TPRG1L, CRIM1, SMARCD3, CD9, RPL7, SDF4, PPP1R14B, CFAP69, ODC1, MAPRE1, DYNLL1, RPL35, MRPS26, IMMP1L, PCGF5, ARID4A, COPS2, RNPS1, STX12, PLPP1, PMAIP1, SFRP1, EP300, GNAI1, NUP50, KPNA2, TP53INP1, NDUFA10, MOB4, RPL15, NSMCE1, RPN2, CAV2, CFAP298-TCP10L, EMC3, CALD1, PPP2CB, IMP3, IGFBP7, CAP1, UBE2V1, HERC6, NUDT3, TIPARP, CISD2, SERPINE1, ARHGAP5, RAD23A, EHBP1L1, DHX36, PALLD, ANKRD28, FNDC3A, TMEM200A, KHSRP, DBNDD2, ENHO, CCNI, PWP1, ELAVL1, MORF4L2, UBE2M, SQSTM1, AKR1A1, RNFT1, YTHDF2, NUDT21, SLC38A5, CAPRIN1, CCND2, ALDH18A1, KDELR2, PNRC2, ATF2, CTSA, SPCS2, GADD45A, SELENOT, NUDC, ANKHD1, HLTF, CD79A, CTDNEP1, C5orf24, ECM1, SYF2, POLE4, PRKAR2A, FBXO39, SF3B1, BBX, SNTB2, PAQR9, MAP1B, STOM, CRK, RPS25, HADHA, MANF, HNRNPD, CIB1, PTPA, SF3B2, RPS15, MIB1, SRSF4, ZC2HC1A, IKBIP, LOX, CTSB, C21orf91, ITSN1, GPX8, GLRX3, PLAU, PTGES, ADGRG6, CPNE3, PMPCB, HSPB1, SDC2, NFIC, PCM1, RPL27, ELOB, TTLL12, PECAM1, EMC7, ENY2, PDK1, SAMM50, LTBP1, MT-ND1, ZMAT3, KLF4, SF3B6, NABP2, RRAGC, GPX1, BRD2, SLK, RSL24D1, EPS15, KRAS, FHL1, NUB1, ENC1, PDCD6, APLP2, UBE2H, SMAD2, SLC3A2, CLEC14A, UCHL5, KCNAB3, MEA1, SPATS2L, BLVRB, HP1BP3, SERTAD1, ADI1, RDX, SRSF11, PTGES3, MYO1D, SLC35B1, DENR, UQCRFS1, MRPS23, TSPAN3, PLAUR, SESTD1, RNF19A, SEC61A1, MARCHF5, ACTB, DNAJC1, PPP6C, POLR1F, OSBPL9, NFE2L1, MSL3, TMEM59, PSAT1, SRI, BRIX1, RAB34, LSM8, MAGT1, TPD52L2, FNTA, CDC25C, MIF, RPL28, RPL31, NRBP1, ENO3, FBLN5, CNOT7, PIGC, EIF4G3, SCAND1, UQCRC1, MRPL3, MISP3, CCNYL1, RIOK3, NIPA2, WBP4, HSPD1, IER3, GJA1, HNRNPK, BECN1, WASHC4, CCN1, EXOC5, FNDC3B, PRKAR1A, RBPJ, TAF12, QRICH1, KLF3, NOSIP, BET1, CMAS, HTRA1, RARRES1, MT-ND6, EPRS1, FKBP9, UBAP2L, SEPTIN7, PITHD1, WASL, FOXP1, TBC1D9B, SCARB2, TMEM223, CTNNA1, GALK1, HSD3B7, MTCH1, SHOC2, ACOX1, DHX29, LUZP1, CLDN1, NDFIP1, NDUFA5, RBM39, WTAP, HDAC1, IFIT5, CPEB4, RBM18, SLC30A7, PFN1, RSL1D1, ANXA6, NOP58, SMC6, SMAD9, G6PD, NCAM1, PTP4A1, SELENOM, YIPF4, WFDC1, RELA, SMCHD1, EPDR1, FAM76A, SCAF11, PLEKHF1, XPO4, PSMB7, CTDSP2, VAPB, CTNNB1, ATG3, PUM1, AK3, POSTN, VPS36, STEAP1, MFAP1, SMIM15, SEC13, PAIP1, RAD21, F3, CYBRD1, TTC14, ICAM1, COX20, ARFGAP3, FBXO32, SYS1, ALDH1A3, BRD7, ZC3H14, ENO1, LITAF, RPL38, RNF10, AP1S1, SNRPF, CXXC5, TM2D2, VCL, GRAMD2B, MYO1E, B2M, RPLP0, PTPN18, CCDC142, SFRP4, OAZ2, TMEM98, ROMO1, MYO10, TGIF2-RAB5IF, TMSB10, ABHD17A, ATF7IP, APP, MRPS18C, CLTA, VPS28, NDUFAF3, UBXN4, HSP90B1, PRKCI, DEK, YIPF5, MESD, RTCB

Column: 10142_2024_1457_MOESM5_ESM.xlsx-IL8_C1-Genes
Genes (63): DES, KPNA2, SEPHS1, MDM2, ECSCR, ZNFX1, NPM3, ENO3, CERCAM, PCP4L1, RTKN2, HILPDA, ANKRD1, IL11, HSD17B7, NPY, STMN2, PAQR9, TXNIP, RARRES1, MT1A, SLC7A2, GRAMD2B, APOA1, NPR3, EMCN, MX1, SOD2, TOP2A, HPS5, PECAM1, SLPI, CDC25C, RFESD, CKS2, PROCR, BHLHE40, MTHFD2, KIF23, HERC6, KANK2, CREB3L2, SGK1, H2AZ1, SFRP1, MAP2, FGF2, AHR, GLIPR1, MYBPH, PCLAF, TM4SF1, IFI44L, WIF1, UBE2C, IL6, RNASE4, LMO7, LGALS3BP, PLD3, STX11, USP18, PDGFA

Column: 10142_2024_1457_MOESM5_ESM.xlsx-HSP90_C1_vs_C2-Genes
Genes (86): SP110, RAB11FIP5, GNA14, CENPE, GALK2, GLIPR1, PCLAF, HSPB3, HMGB2, MYBL1, CTSL, ISG15, CSPG4, VCAN, ARL4D, BST2, CCN3, OAS2, LGALS3BP, MT-ATP6, CTHRC1, CDCA3, CXCL2, BIRC5, IGFBP2, SST, PRELP, ADAMTS5, CTSC, NDC80, MND1, ADAMTS2, ASPM, ANGPTL2, CDC20, RARRES1, TNNT1, SFRP2, CENPF, IFITM3, ANGPTL4, CLDN1, CMPK2, KITLG, CEP55, UBE2C, GPX1, AKR1B1, GATA3, TRAM2, CCL5, TNFAIP3, SLC12A2, SESN3, GJA1, IFI44, TIMP3, NFKBIA, AKR1C2, MGP, IGF1, IL33, RPL22L1, UBR4, COX4I2, AREG, GSTM3, PCP4L1, NUPR1, MYBPH, COL12A1, STMN2, C1QTNF6, HPS5, MX2, CCNB1, IFIT1, DKK2, TOP2A, HMMR, FBXO39, CCL2, FBLN2, WNT5B, POSTN, IGFBP5

Column: 10142_2024_1457_MOESM5_ESM.xlsx-HSP90_C2_vs_C1-Genes
Genes (76): COX4I2, MX2, TNFAIP3, PRELP, FILIP1, SLC1A1, FBLN2, CCNB1, CCL5, STMN2, BST2, NFKBIA, ADAMTS5, IFI44, MYBL1, MGP, NCEH1, HPS5, FTSJ3, COL12A1, CMPK2, ANGPTL2, CSPG4, FBXO39, VCAN, SST, MYBPH, IFIT1, ARL4D, DPYSL3, SLC12A2, RAB11FIP5, SFRP2, CCN3, PCP4L1, TPX2, GPX1, GSTM3, AKR1C2, MYBL2, CTSL, RARRES1, SESN3, KITLG, POSTN, AREG, CENPF, HSPB3, ISG15, IL33, MT-ATP6, TNNT1, IFITM3, SP110, AKR1B1, IGFBP2, TTK, IGFBP5, CLDN1, TIMP3, CXCL2, GNA14, UBR4, ADAMTS2, LGALS3BP, IGF1, LMCD1, FRZB, GALE, TSPAN12, NUPR1, CCL2, GLIPR1, SMG1, CTSC, OAS2

Column: 10142_2024_1457_MOESM5_ESM.xlsx-Nrf2_C1_vs_C2-Genes
Genes (109): RNF216, TSPO, HSPBP1, RARRES1, MT-ND2, ADAMTS1, MX2, TRPS1, GLIPR1, MGST1, PDXDC1, DLC1, ATP13A1, STEAP3, HSPB3, PAPPA, FBXO39, CCN3, IL33, MMP3, ACAT2, MAMDC2, IFIT2, ANGPTL4, CHD8, SAFB2, CORO2B, PRELP, ITGA11, KIF7, GFPT2, GNA14, RASSF4, ADAMTS4, FRMD4A, MSMO1, FERMT1, S1PR1, RASD1, MELTF, HPS5, COL12A1, NFKBIA, BST2, CHFR, CBLN4, RAMP1, CLEC14A, TGFBR3, CCL2, ISG15, TST, UBR4, LGALS3BP, FBLN2, RPL22L1, SGSM2, NRG1, SCD, ZC3H14, CCL5, CSPG4, INSIG1, CA12, IFIT1, DHX57, GSTM3, TNNT1, AGRN, KSR1, ADAMTS5, MRPS27, PLEC, IGFBP5, MGP, LMCD1, GPRC5A, HS6ST1, PATL1, EDNRA, ADAMTSL3, SP110, MFAP5, IDI1, COX4I2, CXCL2, FABP3, LETM1, IGF1, AREG, FDPS, TNFAIP3, UNC45B, PCP4L1, ENC1, TIMP3, IFITM3, MT-ATP6, S100A10, ARL4D, CFAP96, CMPK2, PKP3, OAS2, DIDO1, GPX1, NUPR1, CYP7B1, IGFBP2
